Paper: PMC13773970
Source: Rummagene, which extracts columns of genes from supplementary tables. Genes are given as human symbols even where the study used another organism, and not in the table's order.

Column: 10753_2026_2573_MOESM5_ESM.docx-0-Antigen
Genes (5): CD4, CD8A, FOXP3, IL17A, PTPRC

Column: 10753_2026_2573_MOESM6_ESM.xlsx-Sheet1-101_Potential_Genes_of_Paeoniflorin_in_Treating_Systemic_Lupus_Erythematosus
Genes (101): ABCB1, ADA, AKT1, ALB, ANG, APAF1, ARG1, BAX, BCL2, BCL2L1, BDNF, BECN1, CASP1, CASP3, CASP9, CAT, CCK, CCL2, CCND1, CD14, CD4, CD68, CRH, CTNNB1, CXCL8, EGFR, ESR1, FGFR1, FOS, FOXP3, GFAP, GPT, GPX3, GSDMD, HIF1A, HMGB1, HMOX1, HSPA4, ICAM1, IFNG, IGF1, IL10, IL13, IL17A, IL18, IL1B, IL2, IL23A, IL4, IL6, INS, ISG20, JAK1, JAK2, JAK3, JUN, LBP, MAPK1, MAPK14, MAPK3, MMP9, MPO, MRC1, MTOR, MYD88, NFE2L2, NFKB1, NFKBIA, NGF, NOS2, NOS3, NOTCH1, NR3C1, PCNA, PIK3C3, PRKAA1, PRL, PTGER4, PTGS2, RELA, SIRT1, SMAD3, SNCA, SOCS3, SOD2, STAT1, STAT3, STAT6, STK11, TCF3, TGFB1, TLR2, TLR4, TNF, TNFRSF13C, TP53, TYR, TYRP1, VCAM1, VEGFA, VIM
